Paper: PMC10771493
Gene lists read by software from the paper's tables and supplementary files (Rummagene). Names were converted to human gene symbols, whatever the organism studied; row order is not kept.

Column: 12551_2023_Article_1127.nxml--Protein
Caption: R**1**  R1 and R2 members, nomenclature and their species of originRvb1RUVBL1TIH1ECP54NMP238Tip49Rvb2RUVBL2TIH2ECP51
Genes (2): RUVBL1, RUVBL2
